Paper: PMC11519495
Source: Rummagene, which extracts columns of genes from supplementary tables. Genes are given as human symbols even where the study used another organism, and not in the table's order.

Column: 41467_2024_53590_MOESM1_ESM.pdf-0-Human_gene
Genes (16): GABRA3, GABRA4, GABRB2, GABRB3, GLRA2, GRIA1, GRIA2, GRIA3, NLGN1, NLGN2, NLGN3, NLGN4X, NLGN4Y, NRXN1, NRXN2, NRXN3
